Paper: PMC12649103
Gene lists read by software from the paper's tables and supplementary files (Rummagene). Names were converted to human gene symbols, whatever the organism studied; row order is not kept.

Column: 12943_2025_Article_2506.nxml-Table_1-Pathway_Inflammasome
Genes (5): GSDME AIM2 NLRP1 NLRC4 NLRP3
